Paper: PMC12347070
Source: Rummagene, which extracts columns of genes from supplementary tables. Genes are given as human symbols even where the study used another organism, and not in the table's order.

Column: ijms-26-07409.nxml-Table_2-Gene; ijms-26-07409.nxml-Table_6-Gene
Genes (5): PNPLA3, GCKR, TM6SF2, MBOAT7, NCAN
